Paper: PMC13750081
Gene lists read by software from the paper's tables and supplementary files (Rummagene). Names were converted to human gene symbols, whatever the organism studied; row order is not kept.

Column: pr5c01140_si_001.pdf-93-Unnamed_1
Genes (18): AKAP12, SLC38A2, MCAM, PALM2AKAP2, FLRT2, SEMA4C, FLVCR1, LAT2, SWAP70, SLC6A8, LRRC57, FLOT2, CD276, AHNAK2, ROR2, IER3IP1, IGF2R, CTNND1

Column: pr5c01140_si_001.pdf-94-10
Genes (109): EFNB1, VANGL1, BSG, IGF2R, SLC7A11, SNAP23, FLNB, SLC38A1, ITGB1, TP53BP1, PLEKHA5, TPD52L2, LNPEP, AKAP12, SLC29A1, SPTBN2, KIRREL1, EGFR, EPB41L1, EPB41L2, STEAP3, FLRT3, NUBP2, SLC4A2, SLCO4A1, MTOR, IER3IP1, DBN1, PCDH1, EFNB2, NECTIN2, GAB1, UBAP2L, TACSTD2, LAMTOR1, SLC6A15, YES1, HLA-A, CD44, AFDN, NUMB, MAP1B, ERBIN, CTNND1, MAP4K4, MALT1, FERMT2, GPRC5A, NUP214, TCOF1, SLC30A1, HLA-C, SLC16A3, SLC7A5, ITGB5, PHACTR4, SCRIB, SLC20A1, RANBP2, SNTA1, SLC3A2, CAV1, RIN1, NASP, SEPTIN7, SLC12A7, YKT6, CPNE8, LSR, SNAP29, LLGL1, SRP14, CHCHD3, RAB27B, ATP2B1, ZBTB33, KDF1, PPL, ARAF, KRAS, MUC13, CLDN1, MAP2, TP53, CBARP, EHD1, ESYT1, SLC38A2, RAB23, NIBAN2, ARHGAP12, PPFIBP1, SLC5A3, LRRC57, VAMP8, FLRT2, RAF1, NUFIP2, NF2, STMN1, AHNAK2, SCAMP1, PANX1, COL17A1, RASAL2, ADD3, PAK4, WASF2, YWHAB

Column: pr5c01140_si_001.pdf-94-Unnamed_0
Genes (107): RFLNB, CD44, SLC38A5, NUCKS1, SLC12A7, CEP192, VAMP8, SLC1A4, ABCC3, DIS3L2, THSD1, PREP, RGS17, AKAP12, PML, EPB41L1, ATP7A, SLC5A3, GOLGB1, TBC1D10A, EGFR, SLC38A1, CXADR, PLD1, TPD52L2, ASTN2, SLC12A2, SNRPA1, VAMP2, PPP4R3A, SLC1A5, SLC39A14, TOMM7, SLC7A5, FMNL1, AHCYL2, XAB2, TACC2, VANGL1, PCDH7, TMEM237, WDR20, RELL1, SLITRK4, ABCC5, PPFIBP1, MROH7, STEEP1, SLC7A6, PCNP, TBL2, ITGA6, ADAM9, ITGB5, ASMTL, CBR3, GTF2A1, TANC1, SLC4A7, ZNF326, EIF4G3, TTC1, SLC9A1, EPHA2, EEF1A2, ITGA3, RAF1, SLC6A8, ATG4B, RAVER1, NECTIN3, PLEKHA1, RIN1, VAMP3, PUF60, TSPO, TOX4, PANX1, ZSCAN25, SLC3A2, DEGS1, SLC4A2, RIPK2, SLC20A1, NECTIN2, PGM2L1, F11R, UNC13C, LRCH3, ITGB1, DNAH10, SLC6A6, CHMP6, GOLGA5, CAV1, ROR2, STX4, YKT6, CTNND1, COL17A1, NDRG2, EFNB2, NECTIN1, MACF1, SNW1, RAB6B, CBARP
